Paper: PMC4260776
Gene lists read by software from the paper's tables and supplementary files (Rummagene). Names were converted to human gene symbols, whatever the organism studied; row order is not kept.

Column: v1.xml-Table_1-Unnamed_1
Genes (5): HMOX1 IL6 LBP PTGS2 TREM1
